Paper: PMC7930052 (part 2 of 2)
Source: Rummagene, which extracts columns of genes from supplementary tables. Genes are given as human symbols even where the study used another organism, and not in the table's order.

Column: 41467_2021_21707_MOESM6_ESM.xlsx-Top_500_OGs-Unnamed_1
Caption: We found a subset of low density H3K**4**  Supplementary Data 4
Genes (499): FAM184A, SPTA1, ZFR, LUM, ZNF479, COL9A1, CNTN6, KCNQ5, FBXO22, TRIO, ZNF780A, PSMD6, ADRA1B, NSG2, MDGA2, LRP12, MYOT, VPS50, NFE2L2, HDAC3, PDHA2, CDC7, MAPK8, PAN3, GRIK3, FHL3, EGFR, TINAG, GLRA2, MFAP5, MARCHF11, ACADS, SEL1L, TES, ABTB3, ASCC3, MED12, OR4M2, CACNA1H, DHX36, PHF20L1, NALCN, OXR1, UBR5, COL11A1, PALM2AKAP2, RHBDL3, NBPF10, MTOR, STXBP1, CHRD, NDUFA9, ZNF263, PRPF8, H2BC18, GNG4, KRTAP4-5, TPST2, DICER1, PTPRM, CAPRIN2, ZBTB7A, ITFG2, DHTKD1, GABRA5, ENAH, LRP2, DPYS, RHOA, DTX1, DHCR7, FGFR3, GTPBP1, GABRB1, KAT8, NSFL1C, CLEC4M, PLK2, BRAF, PCMTD1, RIMS2, ATP9B, ERC2, SAXO2, COL22A1, USP25, PGM5, GK2, RNF2, ZNF117, SAMSN1, CSNK1E, IL5RA, SIAH2, UVRAG, HRAS, CEACAM3, DLG2, CBLN4, KMT5B, KRT15, EYA4, CDH10, KCNS2, ERBB2, NUTM2F, GRXCR2, CXXC5, TBX15, ATP1A2, FBN2, IHO1, RBM39, LHCGR, AQP2, MS4A8, PLCL1, GALNT17, MYH2, DOK6, HTRA3, LSM11, LCE2D, SBNO1, CD84, TUSC3, ERBB3, AKT1, ZNF559, PDHA1, SYNPO2L, GEN1, TXNRD1, SLAMF1, SF3B1, DCN, CLDN10, MAPK8IP2, EBPL, WDR17, TAF1L, E2F1, BCL2, HK2, POU4F3, CHRNA4, ZNF844, RNF148, CCND3, SGCG, SNTG1, SKAP2, KCTD16, JUN, EIF1AX, PSMC3IP, NNMT, ENOX2, GRID2, CEP135, B3GALNT1, PCDH18, TUBA1B, POGZ, MYCN, NFASC, NRAP, AK8, TSC22D2, LPAR1, LAT2, CADPS, SEC63, NAALADL2, BNC2, SLC35G3, ASAP1, SMO, MIB1, NBPF1, KCNMB2, MAP2K1, RIT1, TUBB8, SPARC, CDH7, HGF, KLF4, PLXNA4, H3C2, NCF1, KLK2, PDE7B, PPP1R12B, POSTN, PSMC5, ATRNL1, KRTAP5-5, LZTR1, TRIM23, STIL, AMPD1, BZW2, RALYL, BRSK1, ZNF528, MYF5, FZD6, SORCS1, CSMD3, MYC, RIMS1, LINGO2, MB21D2, NUBP2, HCRTR2, ZNF878, PPFIA2, GTF2I, RAB3IP, ALK, GNA15, ACBD3, GRM5, RAC1, PSPH, GOT2, MAX, PIK3R3, PIK3CB, GJB3, IL21, SDHA, GGTLC1, DCT, TBX18, EIF2S2, PIK3R5, GABRG1, COMMD4, CDC73, TOR1A, CARM1, POLR2A, LPA, KCNV1, TMEM38A, DKK2, GABRA6, SOS1, OSTN, GRIA2, NRG3, SPACA3, IL17B, IQCF2, IRF2, ASH1L, ATG16L1, IKZF5, EXOC1, DENND3, LGALS3BP, TAF1, TRA2B, RSPO2, ALDH1L2, ITK, TENM4, VIM, MAGI2, KPNA4, IFITM1, ZKSCAN7, DYNC1LI2, ADGRB1, OSBPL6, KIF5A, KIRREL1, IREB2, RSRC1, ADGRL3, CD163, PPP2R1A, IGF2BP1, CUL1, NUF2, FLT3, ZNF471, PLAAT1, DAAM1, MAPK1, GRXCR1, PLXNA2, PTPN11, MYO1D, PTPRF, KLK8, TM2D3, MUC20, RPIA, MRS2, COL3A1, ZNF91, SHB, NMD3, CUL3, OR5I1, FGFR2, INTS7, RGPD3, SPOP, CRISPLD1, TRIM48, CAPN5, KCNJ5, XPR1, KIF20B, VANGL2, MCM7, OPRM1, NELL1, TEKTL1, SFRP4, SMC4, P2RY8, KIF23, KRAS, MME, CPB1, COL5A2, RTP1, IDH1, CMAS, KIT, HPS3, LIN9, CD1A, USP32, SPPL3, SRC, GRIA3, CHRNB2, RAP1B, NRAS, STRIP2, RGS22, CEP128, GLRA3, MARCO, ZFP2, TKTL2, SOCS5, PRKCI, GPC6, UGT8, CDH12, RRAD, PPT2, BCLAF1, STK32B, CIZ1, PCBP1, SCN3A, GH2, U2AF1, SIPA1L1, ANO1, GABRG2, PGS1, RAF1, ATPSCKMT, XYLT1, PTN, TLL2, THRA, TJP2, CHD4, WNT11, ETV1, MRPL32, ZNF442, ZFHX4, TRIP13, PSMC4, LELP1, KIF1B, GRK3, SMG8, TCF7, GPR141, PPP1R9A, PANK3, TECTB, NTN4, RBPJL, MECOM, PCDH19, AR, KLHL5, SMOC2, EEF1B2, PTPRA, GABRA2, CD5L, ZNF181, TRPS1, PTPRU, ENOX1, KRTAP4-11, PPP6C, SRP19, HMCN1, LACTB, LHFPL1, CACNG3, PCCA, IDH2, MAP2K7, BRWD3, ODF4, TLR9, ADAMTS19, TRPC6, DCLK1, COL14A1, EZH2, SEPTIN14, GABRA1, CCT2, DCX, TOX, HS3ST2, CPA6, SMARCA2, ZNF454, AVL9, DOK5, MICU3, FMNL3, AHCYL2, EPHA6, WIPI1, SH3GLB2, CTNNB1, GNAS, TLL1, KCND3, SLC9A9, ZNF333, PDE10A, HLF, NIPSNAP2, ABI1, JAKMIP2, MGAT4C, ZNF136, KCNMB4, CAST, ANXA6, SEMG2, MEF2B, STAT3, MYO3A, PDGFRA, XPOT, SHPRH, GRID1, ZNF302, IGSF1, FBXW11, FGD6, METTL14, PIK3CA, AICDA, PRAMEF11, MGAT5, PDYN, FAM8A1, RBL2, MFF, MMP10, ABCB1, SOX6, BORCS8-MEF2B, PRRX1, CPSF6, HARS2, ZNF799, POLE, SETDB1, ERAS, SOX17, RGS7, MYD88, ATP1A4, POTEG, SULT1C4, UBQLN2

Column: 41467_2021_21707_MOESM6_ESM.xlsx-cancer_type_TSG-Unnamed_1
Caption: We found a subset of low density H3K**4**  Supplementary Data 4
Genes (111): BRCA1, ZFHX3, ADGRL2, ZFP36L1, MYB, SMC6, GNRH2, MBD6, NAV2, BRCA2, MYCBP2, MUC6, FRY, CIMIP2A, KDM6A, KRT38, PTEN, BLTP1, CEP164, USP9X, CTH, SMAD4, JUN, SPEN, RBM47, CTCF, TBL1XR1, NPAT, MYO6, GPS2, ANKRD12, HLA-DRB1, ATP13A4, DHX30, NCOR1, PIWIL2, LYSMD3, SHE, FAT3, RB1, ATM, NIPBL, NRXN2, ARHGAP35, ASXL2, CHST7, AP4M1, PRRC2C, CDKN1B, ZNF626, SARM1, PKD1L2, NF1, CTU2, TOP3A, JTB, MAP1B, MAP3K6, LARP4B, PPFIA4, RC3H2, EWSR1, GRIN2A, AFDN, RUNX1, STXBP2, MED23, CASP8, AOAH, GATA3, LRBA, RBM5, GRIA3, KCNT2, TP53, AQP7, DUSP16, CUL7, KMT2A, ARID2, CBFB, UBC, UGT8, BCL9, ADCYAP1R1, SETD2, ARID1A, NCOR2, CDH1, RBMX, KMT2C, MAP3K1, HNF1A, MAP2K4, PLCL2, SMG1, FBXW4, PNPLA3, DST, STAG2, RAI1, MAP3K13, DSP, MLLT10, TBX3, SAMD3, FOXA1, STK11, KEAP1, PABPC3, CCAR1

Column: 41467_2021_21707_MOESM6_ESM.xlsx-cancer_type_TSG-Unnamed_2
Caption: We found a subset of low density H3K**4**  Supplementary Data 4
Genes (54): KMT2D, MYO6, NIPBL, TP53, ZNF318, CDC27, CHD7, DEPDC5, BCOR, CREBBP, ZMYM3, ARID1B, LINGO2, ARID2, RYR3, CTDNEP1, CIC, CDKN2A, ZNF292, ARID1A, PTCH1, SEMA3E, SPEF2, ATRX, PTEN, ZBTB20, IL32, RIMS2, KDM6A, PIK3R1, CHD8, STAG2, KANSL1, RPL5, TCF12, PABPC1, NOTCH1, TCF4, FUBP1, PODXL, TNK2, TRIP12, AKAP9, NF1, TPTE2, LDB1, CDKN2C, ZNF462, KAT6B, KMT2C, SETD2, NOX4, RB1, RPTN

Column: 41467_2021_21707_MOESM6_ESM.xlsx-cancer_type_TSG-Unnamed_3
Caption: We found a subset of low density H3K**4**  Supplementary Data 4
Genes (114): MYO1B, FLG2, OBSCN, MLF1, RFX5, BRSK1, SMAD2, BCOR, DYSF, MRPS31, PCED1B, MFRP, INF2, LARP4B, ARID4A, MYH3, ZNF318, MYH11, ELF3, MAP7, ARHGAP5, ADAMTS20, ELK3, SOX9, E2F7, BLTP1, RBM10, ACVR2A, DIP2C, UBXN11, AMOT, RIMS2, SMAP2, ANKIB1, ASXL1, PPP1R13B, ATM, HIVEP2, ZNF142, INTS1, MBD6, SLC12A6, TP53, ACVR1B, CAMKV, COL18A1, ZC3H13, RHOT1, HLA-B, TCF7L2, CCDC171, NBEA, NF1, FBXW7, ICA1, UBE2T, BTBD7, PSD, MAPKBP1, ZNRF3, RNF20, OBI1, TNRC6B, ZNF687, TEX47, ARID1A, B2M, TBC1D10C, SNX25, PLEKHA6, WSCD2, UGT2A1, GSK3B, APC, PLXNA3, PIK3R1, KCNH7, SCARA5, UNC13D, CRTC1, CTSF, GPRIN1, TGIF1, SLCO6A1, BMPR2, AQP1, KMT2B, MYBL1, USP31, ACOT4, SMAD4, WDR33, RPS6KA6, CASP8, TULP4, KDM5C, CD93, TP53BP1, PTPRK, PLK1, ARID2, AMER1, SLIT3, ANXA10, RIMS1, ARHGAP33, PYGO2, SAT1, WNK2, FXR1, AXIN2, CLK1, ZNF292, CCDC15

Column: 41467_2021_21707_MOESM6_ESM.xlsx-cancer_type_TSG-Unnamed_4
Caption: We found a subset of low density H3K**4**  Supplementary Data 4
Genes (150): PLXNB2, COL11A1, KCNT2, RIMS2, KALRN, NSD1, ADAMTS16, TP53, CFAP47, AMOT, FUBP1, BIN2, SLC24A4, MGA, ARID1A, HDAC9, ELAVL4, USP9X, SLC35F1, DCLK1, COL7A1, LYST, RBM10, CRB1, PLXND1, GJA9, PXK, ZNF91, EPHB1, HERC1, ZNF121, TBX5, SIRPB1, CCAR1, KAT6A, REG3G, PLCL1, TLN2, NCOA2, DOT1L, LRRTM3, ZMYM4, ATG14, PTPRT, SETD2, FRMD6, ADAM7, TBC1D1, STK11, INTS5, RASAL3, SLCO1B1, SCN11A, RP2, RB1, CDH10, TENM4, CCDC30, LTBP2, GUSB, HEATR5B, ATP13A4, SPEG, RBBP6, TESPA1, ARHGAP35, CMTR2, ADAMTSL3, ZNF521, OR2F2, DYNC1H1, PHF14, AHDC1, NF1, GNAI1, ZNF676, KDM5C, KMT2C, ZNF236, CLCA2, PDE3A, FBXW7, TRPM2, CFHR4, BCAM, TP53BP1, SELP, RASA1, GRIA2, CNGA2, NOTCH1, FBN2, SVEP1, OR10G8, ABI3BP, COL22A1, APC, CSMD3, TANC2, PCDHGA11, OTOF, SIK2, CFAP70, FAT1, RIMBP2, SMARCA4, DPPA4, KMT2D, CD5L, ZNF23, HRNR, RYR1, FGB, TEP1, CLSTN2, PTGIS, ALMS1, SPTY2D1, SYT4, CFAP251, TBR1, PPP6R1, EDNRB, CD163, GPR174, OR13C4, MYO15A, FNDC3A, ADGRB3, RALGAPA1, SCN7A, HMCN1, GAK, ZMYM6, SMAD4, HLA-A, MC3R, ATM, PTEN, BLTP3B, MYO1D, OR5H1, APLNR, USP26, TAAR5, SPATA7, CDKN2A, DNAH8, KEAP1, ZNF160

Column: 41467_2021_21707_MOESM6_ESM.xlsx-cancer_type_TSG-Unnamed_5
Caption: We found a subset of low density H3K**4**  Supplementary Data 4
Genes (18): CDC50A, TET2, DNMT3A, CEBPA, CREBBP, CCND3, KMT2D, NOTCH2, ASXL1, NPM1, WT1, BCOR, ID3, RUNX1, WAC, FAS, BCL10, RFX7

Column: 41467_2021_21707_MOESM6_ESM.xlsx-cancer_type_TSG-Unnamed_6
Caption: We found a subset of low density H3K**4**  Supplementary Data 4
Genes (172): CNTN4, CSDE1, ZNF813, RBAK, ARAP2, WNT7A, DIP2C, ATM, CD163L1, AFF4, LRP2, ZFX, ARHGAP21, GRIA2, ABCA1, CPD, ADGRG6, AHCTF1, LARP1, EML5, B2M, SPRED1, ST18, RBM46, BIRC6, RB1, SMS, GK2, EDNRB, DHX57, CPA6, MN1, CEP350, AHNAK, SUPT6H, DMD, PSME4, NF1, XPO7, BLTP1, C3, PCDHGA6, REG1A, SOX3, DISP1, KMT2E, CHD4, ADAMTS19, KCNQ3, CHRDL1, VEGFC, PTK2, ABCC6, ZFYVE9, SLC25A53, ZNF454, THBS1, APC, EIF4G3, ARID1A, ZNF347, SETD2, CNGB3, ARID2, USP9X, RGPD4, KCNQ5, POGZ, NCOA3, ITGA5, JAG2, HCN4, TMEM63C, BLM, GCC2, PTEN, HMCN1, ATAD2, SFMBT2, GRIK2, TAOK2, IL32, KANSL1, TRERF1, NRK, QKI, RYR2, RBM11, PPP6C, ZNF197, SNRK, KNL1, NFE2L3, SPTBN4, PIK3CB, SLC6A12, DGKI, PLXNC1, CSMD3, IL1R2, ZNF646, HEATR3, KMT2A, FANCM, NOTCH1, PLXNB1, LRPPRC, TNRC6B, MYOM2, PNISR, KMT2C, KHDC4, PEX1, PBRM1, CIROZ, LRRC4C, KBTBD12, CACNB4, COPG2, CFH, DDX3X, USP29, AMHR2, CCNQ, CAPZA3, ANKRD11, HERC1, BIN2, POLA2, ERBB4, HECTD1, ARID1B, CHGB, NOTCH2, PSCA, AMER1, CNOT1, CHD2, NDST3, SMARCC2, EIF2AK3, DNER, CEP290, MMRN1, TEP1, TRHDE, IFNGR2, CDKN2A, LAMA1, ANKEF1, KRT16, BRD7, RARRES2, DDX4, BAG6, UMODL1, NEK9, TRIP13, GPR65, KIF20B, PGR, FAT2, GOLGA4, CLEC4C, ESPNL, TP53, KL, LARP4B, MMP12, YLPM1, ACTN4, SPATS1

Column: 41467_2021_21707_MOESM6_ESM.xlsx-cancer_type_TSG-Unnamed_7
Caption: We found a subset of low density H3K**4**  Supplementary Data 4
Genes (36): BRCA2, NEXN, CREBBP, SLC35F5, NF1, TP53, CCDC87, AAMP, PHACTR4, ACBD4, STX5, NEUROD1, JCAD, RB1CC1, BRWD3, IL21R, PTPRS, PKP4, TOP2A, CDK12, ARID1A, TDP1, NR4A2, CNGA1, ZNF236, ARHGAP35, RB1, LRP1, SEC63, PKHD1L1, CHD5, ZFPM2, BRCA1, ZBTB18, RFTN1, CNTNAP1

Column: 41467_2021_21707_MOESM6_ESM.xlsx-cancer_type_TSG-Unnamed_8
Caption: We found a subset of low density H3K**4**  Supplementary Data 4
Genes (30): KMT2D, SRSF11, KDM6A, RB1, KAT6B, SCN11A, OR2T35, TRPM6, KMT2C, KANSL1, ASXL2, ESCO1, IL6ST, ZMYM3, ETV3, CDK12, SPEN, SORCS1, PTEN, SLITRK4, ASH1L, FOXP1, ATM, RNF31, FOXA1, PBX4, ZFHX3, TP53, CDKN1B, APC

Column: 41467_2021_21707_MOESM6_ESM.xlsx-cancer_type_TSG-Unnamed_9
Caption: We found a subset of low density H3K**4**  Supplementary Data 4
Genes (31): VHL, STAG2, PTEN, NF2, SCAF4, CDC27, ATM, NF1, PBRM1, STAG1, LRBA, SCAF11, KMT2C, OR4N4, PRKCE, CR1, CACNA1C, ZMAT1, DNAH9, ARID1A, TNIK, SETD2, PCDH10, PRR12, CSMD3, TNRC18, AASS, KDM6A, IL32, BAP1, KDM5C

Column: 41467_2021_21707_MOESM6_ESM.xlsx-cancer_type_OG-Unnamed_1
Caption: We found a subset of low density H3K**4**  Supplementary Data 4
Genes (7): PIK3CA, FGFR2, SF3B1, DSPP, AKT1, ERBB2, MUC20

Column: 41467_2021_21707_MOESM6_ESM.xlsx-cancer_type_OG-Unnamed_3
Caption: We found a subset of low density H3K**4**  Supplementary Data 4
Genes (11): AQP1, LRP6, BRAF, KCND3, GNAS, NUTM2F, HPSE2, KRAS, ERBB3, NRAS, PIK3CA

Column: 41467_2021_21707_MOESM6_ESM.xlsx-cancer_type_OG-Unnamed_4
Caption: We found a subset of low density H3K**4**  Supplementary Data 4
Genes (5): KRAS, PIK3CA, EGFR, NFE2L2, BCAM

Column: 41467_2021_21707_MOESM6_ESM.xlsx-cancer_type_OG-Unnamed_5
Caption: We found a subset of low density H3K**4**  Supplementary Data 4
Genes (8): TP53, MEF2B, EZH2, MYC, BCL2, SF3B1, BORCS8-MEF2B, MYD88

Column: 41467_2021_21707_MOESM6_ESM.xlsx-cancer_type_OG-Unnamed_6
Caption: We found a subset of low density H3K**4**  Supplementary Data 4
Genes (8): NBPF1, BRAF, RAC1, TRRAP, MMP12, FBXW7, NRAS, COL4A4

Column: 41467_2021_21707_MOESM4_ESM.xlsx-mutations-Supplementary_Data_2_Cosmic_mutations_in_NCI-60_cell_lines
Caption: methylation for states 3–4, 14 (transcription at 5′, active genes, and H3K4me3 only; Fig. **2**)  Supplementary Data 2
Genes (9): EHMT2, KMT5B, CBX5, SETDB1, SETDB2, EHMT1, KMT5A, KMT5C, SUV39H2
